Source: Rummagene, which extracts columns of genes from supplementary tables. Genes are given as human symbols even where the study used another organism, and not in the table's order.

Genes (161): ACKR4 ADAMTS15 ADNP AGAP2 AGAP6 ALKBH4 ALOXE3 AMIGO2 APEX2 AQP11 ARL4D BASP1 BICDL1 BLACAT1 BLOC1S4 C15orf61 C15orf62 C2orf72 C6orf141 C6orf47 CATSPERG CBL CBR1 CBX4 CBX6 CCN2 CDK5R2 CEBPA CEBPD CENPB CHAC1 CHST14 CLDN4 COA3 CSTF2T CTXN1 DAP DHX36 DNAJC5 DUSP1 EREG F2RL3 F8A1 F8A3 FAM110B FAM43A FBXO46 FKRP FOSL2 FOXD2 FOXF2 FOXO6 G0S2 GEMIN4 GPR146 GPRASP3 H2AC19 H2AC21 H2AJ H2AX H4C15 HASPIN HSPA2 ID4 IER3 IMP3 INAFM2 INHBA IRF2BP2 ITGAV JUNB KBTBD6 KCNF1 KCNIP3 KCTD12 LPAR5 LURAP1L MAFA MARS2 MCL1 MDM2 MGAT1 MOCS3 MRPL36 MRPS21 MT-CO1 NOG NOP10 OPA3 PANO1 PCBP1 PCDHAC1 PDGFB PEX11A PID1 PIGX POP7 PRMT6 PSD RABIF RAP2B RBM12B RBM15 RHOB RHOG RIOX1 RNF187 RNF39 RPP25 RRS1 RTN4 SELPLG SERTAD3 SLC61A1 SLC9A8 SMIM13 SOX12 SOX21 SP5 SPRY2 STX11 SYT17 TAF7 TBCC TCEAL4 TCEAL9 TEKTIP1 TENT5B TERF2IP TICAM1 TLNRD1 TMEM121 TMEM158 TPGS1 TRAF5 TRIM32 TRNP1 TSC22D2 TSKU TTC9B TYW2 UBIAD1 USP34 UTP3 WNT10A ZBED6 ZBTB2 ZC3H12A ZNF175 ZNF239 ZNF284 ZNF358 ZNF436 ZNF48 ZNF672 ZNF71 ZNF786 ZNF79 ZNHIT2 ZSCAN22 ZSWIM3
Column: ADVS-5-1801158-s003.xlsx-cSC_versus_lSC-Supplementary_Table_S3_Differentially_expressed_genes_between_high-migratory_cells_and_low-migratory_cells_sorted_from_SCM-chip
Caption: Supplementary  Click here for additional data file

Paper: PMC6299679
